Paper: PMC9318853
Source: Rummagene, which extracts columns of genes from supplementary tables. Genes are given as human symbols even where the study used another organism, and not in the table's order.

Column: cells-11-02257.nxml--Cytokine
Caption: of the IL6 family cytokines are known to be implicated in NSCLC as well (**Table 1**)  Other IL6 family cytokines and components of the specific receptors associated with NSCLCIL6IL-31LIFOSMCLCF1
Genes (5): CLCF1, IL31, IL6, LIF, OSM
